Paper: PMC8117938
Gene lists read by software from the paper's tables and supplementary files (Rummagene). Names were converted to human gene symbols, whatever the organism studied; row order is not kept.

Column: Table_1.xlsx-The_top_200_different_genes-CGGA-gene
Caption: top 100 down-regulated differential genes between the two groups ( Supplementary Figure 2 , **Supplementary Table 1**)  Click here for additional data file
Genes (178): SAA1, ST8SIA3, SERPINA3, ANXA2, MCUB, S100A4, ABCC3, PLAT, DDN, VIM, CLIC1, TLCD3B, LGALS1, RBP1, SLC1A6, CPLX2, GALNT9, S100A11, SPP1, SMOC1, PLP2, HSPB1, GRIN1, ADM, PLPPR1, CCK, CD163, C3, NRXN1, JPH3, COL4A2, NDRG2, GBP2, CPLX1, PLAUR, SERPINE1, BTBD17, ZDHHC22, S100A6, PLPPR3, CP, GDF15, S100A10, FCGR3A, NSG2, SOD2, TNR, MS4A6A, CDHR1, SRPX2, JPH4, CA10, PDLIM1, FCGBP, ATOH8, TYMP, SH3GL2, SCN3B, GDAP1L1, CKMT1A, SLIT1, SNX22, GPNMB, ACTL6B, SERPINH1, CAPG, TMEM151B, FABP5, ATCAY, PDE2A, BCAN, SCRT1, SOX8, MMP14, SVOP, LTF, FN1, CABP1, OCIAD2, VIPR2, MAOB, POSTN, RGR, PDLIM4, IGFBP3, ACTN1, FERMT1, NNMT, LGALS3, CD44, MGP, NEU4, MMP9, RASL10A, S100A8, COL6A2, TMT1B, IGFBP2, EMP3, ANXA1, HMX1, CCL2, SERPING1, PLAU, RARRES2, HRH3, HLA-DPA1, COL1A1, TUB, ENHO, SPOCD1, HES5, MSN, TNC, COL4A1, BGN, HES6, RTN1, SNAP91, SEZ6L, RUNDC3A, SLN, WNT7B, CHGA, CHI3L1, VSTM2A, COL3A1, VEGFA, TTC9B, LUZP2, INA, SFRP2, SHD, ARPP21, ATP1A3, MMD2, DUSP26, HLA-DRA, SOCS3, PDPN, SLC25A48, CHI3L2, PCDH15, ELFN2, SCG3, AEBP1, TGFBI, ABCC8, COL1A2, IFI30, KLRC2, USH1C, CRTAC1, GALNT13, ETNPPL, PLEKHA4, PLA2G2A, TNFRSF12A, DLL3, C1R, TIMP1, SNAP25, CFI, GPR17, GABRB3, KCNIP2, MRC2, KCNIP3, RPRM, FAM163B, CSDC2, TUBA1C, CHGB, IFITM3, STEAP3, ALDOC, TAGLN2, NOG

Column: Table_1.xlsx-The_top_200_different_genes-TCGA-gene
Caption: top 100 down-regulated differential genes between the two groups ( Supplementary Figure 2 , **Supplementary Table 1**)  Click here for additional data file
Genes (200): CHI3L1, SLIT1, MACROH2A2, PDE2A, SCN3B, SELL, HLA-DRB5, TNK2, SERPINA1, RARRES2, LTF, COL4A1, MYT1, SSTR1, PTX3, ELFN2, KCNB1, EMP1, USH1C, C1R, HLA-DQB1, JPH3, IGFBP3, CD163, ZNF488, FCGBP, FABP5, CHGA, SCG3, SERPINH1, CALN1, SPOCD1, GRIA2, SNAP91, LUZP2, KCNJ11, TNR, SHD, SOD2, NMNAT2, KIF21B, S100A6, S100A4, FMOD, MAOB, CRTAC1, SEC61G, TNFRSF12A, HLA-DPB1, RBP1, DSCAML1, PLPPR1, IGFBP2, SH3GL2, ARPP21, TMEM100, SEZ6L, DUSP26, VIM, MEOX2, APOL4, ALOX5AP, KCNIP3, CXCL10, LYZ, RTP5, PLEKHA4, OCIAD2, COL6A2, GPNMB, TMT1B, ENHO, SFRP2, C1S, DAAM2, SPHKAP, PRLHR, RUNDC3A, GALNT13, GABRA3, FCGR3A, CDHR1, STEAP3, SOCS3, NSG2, KLRC2, LGALS3, GABRB3, S100A9, MMD2, SAA1, ADM, NOG, IL13RA2, VIPR2, SHISA7, KCNIP2, ATP6V1G2, EMP3, NRSN1, RASL10A, CD248, S100A11, JPH4, PDPN, ETNPPL, SOX8, CAPG, MSN, COL3A1, BRINP1, DLGAP1, CLIC1, GDAP1L1, MCUB, TMEM151B, KCNJ9, SPTBN2, TUB, SERPINE1, PDLIM1, PLAU, RPRM, NNMT, INA, ALDOC, ATCAY, TAGLN2, HPSE2, RTN1, HLA-DRA, CPLX1, PSD, PDLIM4, TNC, TGFBI, ATP1A3, SCRT1, BGN, ACTL6B, RNASE2, CA3, PTPRT, TUBA1C, SRPX2, COL1A2, GPR17, AEBP1, RCOR2, GBP1, MGP, CPLX2, HLA-DRB1, PLAT, SPP1, CHI3L2, COL4A2, AMER2, GABRG1, CSDC2, COL1A1, RAB34, ANXA1, SERPING1, DLL3, CCL2, CD74, POSTN, PLP2, TIMP1, MMP9, PLA2G2A, GRIN1, G0S2, HLA-DPA1, FERMT1, SMOC1, ZDHHC22, DLL1, CFI, EFEMP2, GABBR1, S100A10, HLA-DQA1, RAPGEF4, MOXD1, GRIA4, ABCC8, PDZD4, CD44, GFRA1, BMP2, ANXA2, PCDH15, AQP1, ASIC4, CA10, LGALS1, CHGB, PHYHIPL
